Gene lists read by software from the paper's tables and supplementary files (Rummagene). Names were converted to human gene symbols, whatever the organism studied; row order is not kept.

Genes (41): ABCB1 CHD1L COL11A1 CPS1 DIDO1 DMGDH DNAH17 DNMT3A DSCAML1 DUOX1 F13A1 FBXW12 FCGR2A FLVCR1 FOXRED1 FRYL GDF6 GLB1 GNG4 INPP5D LIPN LYAR MIOX MKI67 MTHFSD MUC16 MYO1B NAP1L1 NFASC NSD3 PCDH10 PLD1 POLQ RGS1 SALL2 SCGN SFT2D1 WDR35 WDR62 XDH ZMYND11
Column: 41698_2024_Article_782.nxml-Table_1-Unnamed_1

Genes (141): A2M ACVR1C ADH1B AMPD3 ANKRD62 ANO3 ATG4C ATL1 ATP2C1 ATP6V0A1 ATXN1 ATXN2L BCAR1 BRCA2 BUD31 CCDC80 CCDC85A CD6 CDH20 CDH23 CENPC CEP290 CHST4 CIT CLNK CMIP COG5 COL11A1 CPS1 CRPPA CTNNA1 DDB1 DMGDH DNAH14 DNAH8 DSCAML1 DUOX1 ECPAS EFEMP1 ESPL1 ETFA F3 FBXO22 FBXW12 FCGR2A FN1 FOXP1 FREM2 FRYL GAS2L3 GDF6 GFI1 GLB1 GNG4 GTPBP3 HADHB HMGXB3 IER3IP1 INPP5D IRAK3 ITGB3 JADE2 KCNQ5 KLF17 KLK4 KNL1 LAMC1 LATS1 LIPN LRIT2 LRRC9 LYAR MCCC2 MCF2L2 MED21 MIOX MRPL19 MTHFSD MUC16 MYO1B MYPN N4BP2L1 NAA15 NEU1 NF1 NFASC NIPBL NSD3 NUTF2 ORC5 OXCT1 PADI2 PCDH10 PDK4 PHKB PKP2 PLCH1 PLD1 POFUT3 POLQ PRMT7 PSMB1 PTGFRN RAD9A RBM26 RBPJ REC114 RELCH RGS1 RMDN3 RRP12 RSPRY1 RTTN RUFY3 SALL2 SERPINA3 SFI1 SFT2D1 SLC13A1 SLC25A20 SLC4A7 SLF1 SPAG17 SPINK5 SPTBN1 STAC3 SYNE1 TADA3 TCF7L1 TESPA1 TRAPPC10 TTC23L VPS50 WDFY3 WDR31 WDR62 WNK1 XDH YTHDC1 ZMYND11 ZNF415
Column: 41698_2024_782_MOESM1_ESM.pdf-0-rs5844366_PRODH

Genes (29): COL11A1 CPS1 DMGDH DSCAML1 DUOX1 FBXW12 FCGR2A FRYL GDF6 GLB1 GNG4 INPP5D LIPN LYAR MIOX MTHFSD MUC16 MYO1B NFASC NSD3 PCDH10 PLD1 POLQ RGS1 SALL2 SFT2D1 WDR62 XDH ZMYND11
Column: 41698_2024_782_MOESM1_ESM.pdf-1-Identifier_Gene_Names

Genes (169): ACTR2 ACTR3B ADAMTS9 ADGRD1 ADH7 ANGEL2 APPL1 ARHGAP44 ARHGEF38 ATP2A3 AXDND1 BICRA BMPR1A BORA BRCA2 BTBD8 C11orf16 C6 CA6 CACNA1D CAPN13 CAPS2 CAV3 CCDC88C CD226 CDH3 CHD6 CLIP1 CMPK1 CNDP2 CNTN1 COL9A2 COLQ CSMD2 CTSK DAP3 DGKI DIP2B DNAH11 DNAH8 DNAJB13 DPYSL3 DROSHA EIF3I ELN EMCN ENPP1 EPCAM EPG5 EPS8L1 ERN1 FAM81B FBN2 FBP1 FOXP4 FREM3 GALNT15 GBX2 GCN1 GDA GLT8D2 GMEB1 GNPDA2 GORAB GSTA3 HADHB HBE1 HIP1R HMGCL HNRNPH3 HYDIN IGSF21 INTS14 IQGAP3 ITPR1 JAK1 JAK2 JAKMIP1 KCNG2 KIAA0040 KIF20B LMNA LPGAT1 LPIN3 MARCHF2 MED1 MGST2 MICA MRPS14 MRPS27 MTMR2 MX1 MXRA7 MYO9A NEK9 NFIB NIBAN1 NLRC3 NOS3 NT5DC1 NT5M NUP54 OR4A47 OR5AU1 ORC5 PDCD11 PDE4D PDE4DIP PGAP1 PHIP PHYKPL PIWIL3 PLA2G2D PLEKHG4 PLEKHH2 PML PRDM10 PRUNE2 PSMB2 PSMD3 PTPRQ RALY RANBP17 RBKS RBMS2 RNF112 RNPEPL1 SCEL SCN4B SERPINB13 SHISA8 SI SLC1A1 SLC38A11 SMCHD1 SMG1 SMIM35 SNRPA1 SORL1 SOX5 SP100 SPG11 SREBF2 ST6GALNAC3 STAB2 STAT6 SULF1 SYNE2 TANC2 TBC1D22B TMPRSS4 TNKS2 TNPO1 TP53 TRAPPC11 UNC13C VCL VPS13D VRK3 WDR48 XDH ZBTB24 ZBTB46 ZDHHC11 ZMIZ1 ZNF100 ZNF382 ZNF618 ZNF772
Column: 41698_2024_782_MOESM1_ESM.pdf-2-PRDM10

Genes (38): ADGRD1 ANGEL2 APPL1 ATP2A3 BMPR1A BTBD8 C11orf16 CA6 CLIP1 DNAH11 EPS8L1 GDA IQGAP3 ITPR1 KIAA0040 LMNA LPGAT1 MED1 MRPS14 MRPS27 NT5M PDE4D PLEKHG4 PRUNE2 PSMB2 PSMD3 SI SMG1 SMIM35 STAB2 STAT6 TP53 UNC13C VRK3 XDH ZBTB24 ZBTB46 ZNF382
Column: 41698_2024_782_MOESM1_ESM.pdf-3-Gene_Names

Genes (71): ABCB1 AMPD3 ANO3 ATG4C ATL1 ATP6V0A1 ATXN2L BRCA2 BUD31 CDH23 CEP290 CIT CLNK COMMD7 CTNNA1 DDB1 DIDO1 DMGDH DNAH14 DNAH8 ETFA F13A1 FBXO22 FCGR2A FN1 FOXP1 GAS2L3 GDF6 GFI1 GLB1 GLI2 HADHB IRAK3 KNL1 LATS1 LRIT2 LRRC9 LYAR MCCC2 MED21 MIOX N4BP2L1 NF1 NIPBL NSD3 NUTF2 OXCT1 PADI2 PDK4 PKP2 POFUT3 PRODH RAD9A RBM26 REC114 RMDN3 RRP12 RUFY3 SERPINA3 SLC4A7 SLF1 SPAG17 SYNE1 TADA3 TCF7L1 TRAPPC10 TRIM24 WDR55 WDR62 WNK1 ZMYND11
Column: 41698_2024_782_MOESM1_ESM.pdf-6-Unnamed_0

Genes (61): A2M ABCA4 ACVR1C ADH1B ANKRD62 ATP2C1 ATXN1 CCDC80 CD6 CENPC CHST4 CMIP COL11A1 COL6A6 CPS1 CRPPA DNAH17 ECPAS EFEMP1 ESPL1 F3 FBXW12 FREM2 FRYL GTPBP3 HMGXB3 IER3IP1 INPP5D ITGB3 JADE2 KCNQ5 KLF17 LAMC1 LRCH1 MED31 MKI67 MRPL19 MTHFSD MUC16 MYPN NAA15 PCDH10 PHKB PLCH1 POLQ PRMT7 PTGFRN PTK2 QRSL1 RBPJ SFI1 SLC13A1 SPINK5 SPTBN1 STAC3 SYNE1 WDR31 WDR35 XDH YTHDC1 ZNF415
Column: 41698_2024_782_MOESM1_ESM.pdf-7-TMEM216

Genes (31): AGAP3 ALOXE3 BCAR1 CCDC85A COG5 DNMT3A GNG4 IQCB1 IST1 KLHDC8A KLK4 KLK6 MCF2L2 NEU1 NFASC ORC5 PLD1 PSMB1 RELCH RGS1 RSPRY1 RTTN SCGN SFT2D1 SLC25A20 TEKTIP1 TESPA1 TTC23L VPS50 WDFY3 ZNF142
Column: 41698_2024_782_MOESM1_ESM.pdf-8-CDH20

Genes (71): ACTR2 ADAMTS9 ADGRD1 ADH7 BICRA BORA C6 CAPN13 CAV3 CD226 CDH3 CLIP1 CMPK1 CNDP2 CNTN1 COL9A2 COLQ DGKI DNAH11 DNAH8 DROSHA EPCAM FBN2 GMEB1 GORAB HIP1R HMGCL HYDIN IGSF21 INTS14 IQGAP3 ITPR1 JAK1 JAK2 KCNG2 LMNA LPGAT1 MICA MRPS14 MX1 MYO9A NEK9 NIBAN1 NOS3 NUP54 ORC5 PDE4D PGAP1 PIWIL3 PLEKHG4 PRDM10 PRUNE2 RANBP17 RBKS RNF112 RNPEPL1 SCEL SERPINB13 SLC38A11 SMCHD1 SREBF2 SULF1 SYNE2 TMPRSS4 TNPO1 UNC13C VCL VPS13D VRK3 ZBTB24 ZMIZ1
Column: 41698_2024_782_MOESM1_ESM.pdf-9-Unnamed_1

Genes (68): ACTR3B ARHGAP44 ARHGEF38 ATP2A3 AXDND1 BRCA2 C11orf16 C6 CACNA1D CAPS2 CHD6 CSMD2 DIP2B DNAJB13 DPYSL3 EMCN ENPP1 EPG5 FAM81B FOXP4 FREM3 GDA GLT8D2 GNPDA2 GSTA3 HADHB HBE1 JAKMIP1 KIAA0040 LPIN3 MARCHF2 MGST2 MICA MTMR2 MXRA7 NFIB NLRC3 NT5DC1 NT5M OR5AU1 PDCD11 PHIP PHYKPL PLA2G2D PLEKHH2 PML PSMB2 PSMD3 PTPRQ RBMS2 SCN4B SHISA8 SI SLC1A1 SNRPA1 SORL1 SPG11 ST6GALNAC3 STAT6 TANC2 TBC1D22B TP53 VCL XDH ZBTB46 ZNF100 ZNF382 ZNF618
Column: 41698_2024_782_MOESM1_ESM.pdf-10-EPS8L1

Genes (29): ANGEL2 APPL1 BMPR1A BTBD8 CCDC88C COLQ CTSK DAP3 EIF3I ERN1 FBP1 GALNT15 GBX2 GCN1 HNRNPH3 KIF20B MED1 MRPS27 OR4A47 PDE4DIP RALY SMG1 SMIM35 SOX5 SP100 TNKS2 WDR48 ZDHHC11 ZNF772
Column: 41698_2024_782_MOESM1_ESM.pdf-11-TRAPPC11

Genes (58): A2ML1 ABCB1 AGAP2 AKR1E2 ANO2 APC ARAP2 AVIL BRD2 CACHD1 CCDC38 CLEC9A CRTC2 DENND5B DNAAF9 ENTREP1 FANCG FASTKD2 GAPVD1 GARNL3 GEMIN5 GOSR1 IL1B KCTD16 LILRB2 LRRFIP2 LYST MAN2C1 MMP27 MRE11 MTHFR MUC19 MYL6B NDRG1 NRXN1 OR4C46 PCP4 PDE4DIP PDSS1 PKHD1L1 PNKP PNPLA6 PNPT1 PPP2R5B PRPS1L1 RBL2 RBM20 RPN2 SCFD2 SLC4A8 SLC5A7 SLC75A1 WNK1 XRN2 YEATS4 ZAR1 ZNF248 ZRANB2
Column: 41698_2024_782_MOESM1_ESM.pdf-12-Gene_NamesSequence_OntologyEffectMinor_AlleleMajor_AlleleMAFBetaSEP-ValueFDRTFGnomADCADDClinVarmiRNA

Genes (73): ABCD3 ACACA ADD1 AGL ANAPC4 ARHGAP17 ARHGAP28 ARHGAP9 ASXL3 ATP11B BCR BIN1 CACNA1D CAPZA2 CCDC158 CISD1 COL4A4 CPT1A DLG2 DLST EDEM1 EML5 ERICH5 EYS GCLC GRK3 HBP1 HSD17B4 IFT20 KALRN KCNAB1 KCNH2 KTN1 LAMA1 LAMA2 LCMT1 LGR4 LMBR1 LRP2 LRP4 LRPPRC MYH11 NAALADL1 NEGR1 OAS3 OR4C46 PLOD1 PNPLA5 POMT1 PPP2CA PRCC PRKN PRXL2A RBM28 RELN RIMS1 RYR3 SHANK1 SLC17A5 SLC35B1 SLX4 SORCS3 SPACDR SPAG16 SSBP2 SUMF1 TK2 TMEM14C XPO7 ZC2HC1B ZNF225 ZNF519 ZSWIM4
Column: 41698_2024_782_MOESM1_ESM.pdf-13-CLPB

Genes (13): CACNA2D4 CCT2 CHD1L DSCAML1 DUOX1 FAAP24 FLVCR1 FOXRED1 LIPN MYO1B NAP1L1 SALL2 SLF2
Column: 41698_2024_782_MOESM1_ESM.pdf-15-Unnamed_1

Genes (42): ATF3 BDP1 CEBPA CREB3L1 CREB3L2 CTCF E2F1 ELF1 ELK4 EP300 ESRRA FOXA1 FOXC1 FOXQ1 GMEB2 HNF4A IKZF1 IRF8 IRF9 MEF2A MTF1 MYOD1 NFE2 NKX2-1 NR2F6 NR3C1 NR5A1 RAD21 RARA SIX4 SOX10 SOX18 SP1 SPDEF SREBF1 SRY TCF4 TEAD2 TFCP2 VSX2 YY1 ZNF410
Column: 41698_2024_782_MOESM1_ESM.pdf-15-Unnamed_10

Genes (5): CA6 DNAH11 ELN PRDM10 STAB2
Column: 41698_2024_782_MOESM1_ESM.pdf-16-Gene_Names

Genes (35): AR ARID5B BHLHE23 BRCA1 CREB1 CTCF E2F8 EGR1 ELK4 ERF ESRRA ETS1 ETV2 FLI1 FOXK1 FOXO1 GATA3 GLI1 GLI2 HES1 HINFP IRF7 JUN MAX MYC OLIG2 PAX5 PBX1 SMC3 SOX8 SPIC TAL1 TP53 TRIM63 ZNF75A
Column: 41698_2024_782_MOESM1_ESM.pdf-16-TF

Genes (11): ALDH18A1 CFAP90 COX10 CRTAP CYP1B1 GPC6 MMUT SETBP1 SLC17A5 TAFA4 VANGL1
Column: 41698_2024_782_MOESM1_ESM.pdf-18-Unnamed_1

Genes (55): ATF3 BRCA1 CEBPB CREB3 CREB3L2 DMRTC2 E2F1 EGR1 ELF1 ELK4 FOXK1 FOXN1 FOXO6 FOXP1 GATA4 GFI1 GLI1 GLIS1 HES1 HEY1 HIC1 HNF1B HNF4A HSFY2 IRX4 JUN MYEF2 MZF1 NANOG NFE2 NFIC NR4A2 PAX4 PAX5 PBX3 PGR PLAG1 PTF1A REST RHOXF1 RREB1 SIN3A SIRT6 SOX17 SP2 SRY TBR1 TBX20 TBX21 TCF12 TEAD2 TEAD3 TFAP2A ZBTB33 ZSCAN4
Column: 41698_2024_782_MOESM1_ESM.pdf-18-Unnamed_10

Genes (5): CASP1 MRPL4 PYGO1 RAD52 SH3TC2
Column: 41698_2024_782_MOESM1_ESM.pdf-19-PYGO1

Genes (20): BDP1 FOXO3 HDAC2 HLF HMGA1 HSFY2 JUN MEIS2 MYC NANOG PAX4 POU3F3 PPARA REST RUNX2 RXRA SCRT1 SIX5 TCF12 TRIM28
Column: 41698_2024_782_MOESM1_ESM.pdf-19-FOXL1

Paper: PMC11666716
